Paper: PMC7475943
Source: Rummagene, which extracts columns of genes from supplementary tables. Genes are given as human symbols even where the study used another organism, and not in the table's order.

Column: CCHTS-23-239.nxml--Unnamed_1
Caption: **1**  Information on 30 core targetsIL6VEGFAPTGS2STAT3EGFRCXCL8CASP3MAPK1EGFIL10TLR4IL1BMMP9CCL2CCND1ESR1IL4FOSIL2MAPK14ICAM1HRASCD44STAT1TLR2CATHSP90AA1FGF2PPARGIFNG
Genes (30): CASP3 CAT CCL2 CCND1 CD44 CXCL8 EGF EGFR ESR1 FGF2 FOS HRAS HSP90AA1 ICAM1 IFNG IL10 IL1B IL2 IL4 IL6 MAPK1 MAPK14 MMP9 PPARG PTGS2 STAT1 STAT3 TLR2 TLR4 VEGFA
